Source: Rummagene, which extracts columns of genes from supplementary tables. Genes are given as human symbols even where the study used another organism, and not in the table's order.

Genes (19): BBOX1 BCL11A CDH3 CRYAB ELF5 EN1 FOXC1 GABRP KRT14 KRT16 KRT5 KRT6B MIA MMP7 ROPN1B S100A2 SERPINB5 SOX10 SYNM
Column: kcbt-19-04-1423913-s001.docx-0-Gene
Caption: Supp_mat_1423913_KCBT.docx

Paper: PMC5902237
